Gene lists read by software from the paper's tables and supplementary files (Rummagene). Names were converted to human gene symbols, whatever the organism studied; row order is not kept.

Genes (10): SOCS3, NFKBIA, IL1B, IL6, DUSP1, VEGFA, JUN, MYC, ATF3, PTGS2
Column: 13018_2023_Article_3541.nxml--Genes
Caption: of osteoarthritis. Functional enrichment uncovered that these genes were implicated in TNF signaling pathway, IL-**1**  The topological properties of top 10 genes in the PPI networkVEGFAIL1BIL-6ATF3PTGS2NFKBIADUSP1SOCS3MYCJUN

Paper: PMC9862811
